Paper: PMC6002608
Source: Rummagene, which extracts columns of genes from supplementary tables. Genes are given as human symbols even where the study used another organism, and not in the table's order.

Column: mmc4.xlsx-TableS1-Gene
Caption: a two-step differential abundance analysis. After identifying differentially enriched sgRNAs using DESeq2 (Figure S1B; **Data S1**)  Data S1. sgRNA Raw Count Data from CRISPR-Screen, Related to Figures 1C and S1B
Genes (407): CEP85, CTCF, CTNNBL1, DYRK1A, FLVCR1, FLVCR2, KANSL1, MED26, MTCH1, MTCH2, NBAS, NFYC, NIPBL, NUP153, PAFAH1B1, RCC1, RHAG, RHBG, RHCG, RPL13A, RPTOR, SAE1, SLC10A1, SLC10A2, SLC10A3, SLC10A4, SLC10A5, SLC10A6, SLC10A7, SLC11A1, SLC11A2, SLC12A1, SLC12A2, SLC12A3, SLC12A4, SLC12A5, SLC12A6, SLC12A7, SLC12A8, SLC12A9, SLC13A1, SLC13A2, SLC13A3, SLC13A4, SLC13A5, SLC14A1, SLC14A2, SLC15A1, SLC15A2, SLC15A3, SLC15A4, SLC15A5, SLC16A1, SLC16A10, SLC16A11, SLC16A12, SLC16A13, SLC16A14, SLC16A2, SLC16A3, SLC16A4, SLC16A5, SLC16A6, SLC16A7, SLC16A8, SLC16A9, SLC17A1, SLC17A2, SLC17A3, SLC17A4, SLC17A5, SLC17A6, SLC17A7, SLC17A8, SLC17A9, SLC18A1, SLC18A2, SLC18A3, SLC18B1, SLC19A1, SLC19A2, SLC19A3, SLC1A1, SLC1A2, SLC1A3, SLC1A4, SLC1A5, SLC1A6, SLC1A7, SLC20A1, SLC20A2, SLC22A1, SLC22A10, SLC22A11, SLC22A12, SLC22A13, SLC22A14, SLC22A15, SLC22A16, SLC22A17, SLC22A2, SLC22A23, SLC22A24, SLC22A25, SLC22A3, SLC22A31, SLC22A4, SLC22A5, SLC22A6, SLC22A7, SLC22A8, SLC22A9, SLC23A1, SLC23A2, SLC23A3, SLC24A1, SLC24A2, SLC24A3, SLC24A4, SLC24A5, SLC25A1, SLC25A10, SLC25A11, SLC25A12, SLC25A13, SLC25A14, SLC25A15, SLC25A16, SLC25A17, SLC25A18, SLC25A19, SLC25A2, SLC25A20, SLC25A21, SLC25A22, SLC25A23, SLC25A24, SLC25A25, SLC25A26, SLC25A27, SLC25A28, SLC25A29, SLC25A3, SLC25A30, SLC25A31, SLC25A32, SLC25A33, SLC25A34, SLC25A35, SLC25A36, SLC25A37, SLC25A38, SLC25A39, SLC25A4, SLC25A40, SLC25A41, SLC25A42, SLC25A43, SLC25A44, SLC25A45, SLC25A46, SLC25A47, SLC25A48, SLC25A5, SLC25A51, SLC25A52, SLC25A53, SLC25A6, SLC26A1, SLC26A11, SLC26A2, SLC26A3, SLC26A4, SLC26A5, SLC26A6, SLC26A7, SLC26A8, SLC26A9, SLC27A1, SLC27A2, SLC27A3, SLC27A4, SLC27A5, SLC27A6, SLC28A1, SLC28A2, SLC28A3, SLC29A1, SLC29A2, SLC29A3, SLC29A4, SLC2A1, SLC2A10, SLC2A11, SLC2A12, SLC2A13, SLC2A14, SLC2A2, SLC2A3, SLC2A4, SLC2A5, SLC2A6, SLC2A7, SLC2A8, SLC2A9, SLC30A1, SLC30A10, SLC30A2, SLC30A3, SLC30A4, SLC30A5, SLC30A6, SLC30A7, SLC30A8, SLC30A9, SLC31A1, SLC31A2, SLC32A1, SLC33A1, SLC34A1, SLC34A2, SLC34A3, SLC35A1, SLC35A2, SLC35A3, SLC35A4, SLC35A5, SLC35B1, SLC35B2, SLC35B3, SLC35B4, SLC35C1, SLC35D1, SLC35D2, SLC35D3, SLC35E1, SLC35E2B, SLC35E3, SLC35E4, SLC35F1, SLC35F2, SLC35F3, SLC35F4, SLC35F5, SLC35F6, SLC35G1, SLC35G2, SLC35G3, SLC35G4, SLC35G5, SLC35G6, SLC35H1, SLC36A1, SLC36A2, SLC36A3, SLC36A4, SLC37A1, SLC37A2, SLC37A3, SLC37A4, SLC38A1, SLC38A10, SLC38A11, SLC38A2, SLC38A3, SLC38A4, SLC38A5, SLC38A6, SLC38A7, SLC38A8, SLC38A9, SLC39A1, SLC39A10, SLC39A11, SLC39A12, SLC39A13, SLC39A14, SLC39A2, SLC39A3, SLC39A4, SLC39A5, SLC39A6, SLC39A7, SLC39A8, SLC39A9, SLC3A1, SLC3A2, SLC40A1, SLC41A1, SLC41A2, SLC41A3, SLC43A1, SLC43A2, SLC43A3, SLC44A1, SLC44A2, SLC44A3, SLC44A4, SLC44A5, SLC45A1, SLC45A2, SLC45A3, SLC45A4, SLC46A1, SLC46A2, SLC46A3, SLC47A1, SLC47A2, SLC48A1, SLC49A3, SLC49A4, SLC4A1, SLC4A10, SLC4A11, SLC4A2, SLC4A3, SLC4A4, SLC4A5, SLC4A7, SLC4A8, SLC4A9, SLC50A1, SLC51A, SLC51B, SLC52A1, SLC52A2, SLC52A3, SLC5A1, SLC5A10, SLC5A11, SLC5A12, SLC5A2, SLC5A3, SLC5A4, SLC5A5, SLC5A6, SLC5A7, SLC5A8, SLC5A9, SLC67A1, SLC6A1, SLC6A11, SLC6A12, SLC6A13, SLC6A14, SLC6A15, SLC6A16, SLC6A17, SLC6A18, SLC6A19, SLC6A2, SLC6A20, SLC6A3, SLC6A4, SLC6A5, SLC6A6, SLC6A7, SLC6A8, SLC6A9, SLC7A1, SLC7A10, SLC7A11, SLC7A13, SLC7A14, SLC7A2, SLC7A3, SLC7A4, SLC7A5, SLC7A6, SLC7A7, SLC7A8, SLC7A9, SLC8A1, SLC8A2, SLC8A3, SLC8B1, SLC9A1, SLC9A2, SLC9A3, SLC9A4, SLC9A5, SLC9A6, SLC9A7, SLC9A8, SLC9A9, SLC9B1, SLC9B2, SLC9C1, SLC9C2, SLCO1A2, SLCO1B3, SLCO1C1, SLCO2A1, SLCO2B1, SLCO3A1, SLCO4A1, SLCO4C1, SLCO5A1, SLCO6A1, SRBD1, U2AF2, UCP1, UCP2, UCP3, URI1, VMP1, VPS13D
